Source: Rummagene, which extracts columns of genes from supplementary tables. Genes are given as human symbols even where the study used another organism, and not in the table's order.

Genes (15): B3GAT1 CD14 CD19 CD27 CD33 CD38 CD4 CD8A FCGR3B IL7R KLRB1 KLRC1 KLRC2 KLRK1 NCAM1
Column: v1.xml-Table_2-MARKER

Paper: PMC8485754
